Gene lists read by software from the paper's tables and supplementary files (Rummagene). Names were converted to human gene symbols, whatever the organism studied; row order is not kept.

Genes (20): SCGN, SVIL, SIPA1L2, NOTCH2, ZNF446, PIP4K2A, INTS1, ENKD1, CFAP57, NECTIN4, SYMPK, ATP13A3, TAMALIN, JAG2, NSMF, ZC3H11A, KIF11, CACNA2D3, RFT1, USP15
Column: pone.0086718.s007.pdf-0-ENSG00000047365
Caption: quality at the intron-exon boundaries of genes in the human and zebrafish genomes, respectively (**Table S4**)  Genomewide detection of potential IRE in exon-intron boundary in human and zebrafish genes. (PDF)  Click here for additional data file

Genes (9): ALAS2, ALAD, HMBS, FECH, UROS, CPO, UROD, PPOX, ALAS1
Column: pone.0086718.s011.pdf-0-Gene
Caption: the number of sequences and the species by taxonomic groups can be found in **Table S8**  Number of sequences by taxonomic groups. (PDF)  Click here for additional data file

Genes (8): UROD, CPO, PPOX, FECH, ALAD, HMBS, ALAS1, UROS
Column: pone.0086718.pdf-0-Unnamed_1; pone.0086718.s004.pdf-0-Unnamed_0
Caption: were highest (0.116 and 0.105, respectively) among the genes of the heme biosynthesis pathway. (**Table S1**)  Model test (M1a) for selection of genes in heme biosynthesis pathway. (PDF)  Click here for additional data file

Paper: PMC3904948
